Paper: PMC12780215
Source: Rummagene, which extracts columns of genes from supplementary tables. Genes are given as human symbols even where the study used another organism, and not in the table's order.

Column: 41419_2025_Article_8234.nxml-Table_1-ENZYME_NAME
Genes (7): ALKBH8, FTSJ1, METTL1, NSUN2, TRDMT1, TRMT61A, TYW2
